Paper: PMC13733739
Gene lists read by software from the paper's tables and supplementary files (Rummagene). Names were converted to human gene symbols, whatever the organism studied; row order is not kept.

Column: media-1.pdf-0-Factor
Genes (17): ATF4, BCL11A, FOSL1, GATA1, GATA2, GFI1B, IRF1, IRF9, KLF1, LDB1, LMO2, MYB, NFE2, PRDM16, RUNX1, SPI1, TAL1
